Paper: PMC7998175
Gene lists read by software from the paper's tables and supplementary files (Rummagene). Names were converted to human gene symbols, whatever the organism studied; row order is not kept.

Column: genes-12-00366.nxml--Marker; genes-12-00366.nxml--Marker_Passage
Caption: several membrane markers such as CD29, CD44, CD49f, CD73, CD90, CD105, VE-cadherin and VEGFR-2 (**Table 4**)  Surface marker expression of rabbit and human endothelial cells analyzed by flow cytometryCD14BEPCsCD29CD31CD34CD44CD45CD49fCD73CD90CD105CD133CD146CD166VE-cadherinVEGFR-2SSEA-4MSCA-1
Genes (13): ALCAM CD14 CD34 CD44 CDH5 ITGA6 ITGB1 MCAM NT5E PECAM1 PROM1 PTPRC THY1

Column: genes-12-00366.nxml--Gene
Genes (11): ALCAM B2M CD34 CD44 ITGB1 MCAM NT5E PECAM1 PROM1 PTPRC THY1
